Paper: PMC8252845 (part 19 of 57)
Gene lists read by software from the paper's tables and supplementary files (Rummagene). Names were converted to human gene symbols, whatever the organism studied; row order is not kept.

Column: mmc5.xlsx-TotalGO-Unnamed_97
Caption: Multimedia component 5
Genes (532): AMOT, ALDH5A1, TNFRSF10B, TRAF2, AKT2, RNF2, ABCC1, ATF3, SDHD, HNF4A, LATS2, KAT2B, CCR6, PCK1, SRF, ERBB3, IFNG, KLF4, NOTCH3, HNRNPD, NR1H4, MTOR, SFRP2, SMAD2, CTBP1, WNT7A, CXCL10, RAD23B, ZNF561, MAPK9, INHBB, HLA-G, NEO1, JUN, FASLG, KDM5B, BIRC5, IL13, ZEB2, LAMC1, RBL2, PDCD10, PHLPP1, RAB24, NAIP, BNIP2, CLCN3, BSG, JUND, SYNCRIP, BRPF3, S100B, MYC, TP53, PTK2B, COMMD1, MAP4K4, EIF4A2, CCNB1, BID, LIF, PLK1, ICAM1, SLC39A8, PTPRO, MTSS1, SOCS2, MAGEA2, ANK2, KDM4A, ITGA6, VAMP2, EPAS1, NR3C2, TGFB3, SMARCD1, STAT5A, PROX1, MUC1, SMARCC1, MCM3, MAP3K1, MECP2, TWIST1, GNAI2, EGLN1, PRKCD, MORC3, RTN4, CSF1, SREBF1, FEN1, PTGER4, DERL1, GLI3, TLR4, TIAM1, S100A8, MYO1D, YY1, GPC5, CDC42, STAT3, NPEPL1, DDIT4, TGIF2, THBS1, SIRT2, TGFA, ELF4, ATG7, NRAS, NID1, FLOT2, NPAT, CENPF, PIK3CB, CCNT1, EGF, JUNB, CBLB, ANXA2, NEDD4L, BRCA2, CCR1, SYK, CXCL12, CD40, PPP1CC, FGF8, EGR2, MAP4K3, FOXQ1, MEF2C, PIK3CA, ALK, MXD1, MAP3K12, FRZB, ACVR1, STX16, PTPN1, METTL3, SLC2A1, LRP6, SOX2, BGLAP, SIX2, FBXO8, IL6, TBPL1, CARD11, MYLK, PTP4A1, DAXX, ILK, SOD1, MXI1, SDC4, LIMK1, HIF3A, IRS1, ABL1, SOX7, TLR3, RICTOR, TRIM11, PTX3, ANXA1, POR, CASP8, AHR, PIM3, MECOM, BCL2L2, CDH5, PRDX3, BCL2L10, SET, MTUS1, PAM, RASGRP1, KCNH1, CD82, PDCD4, CAV1, EZH2, DOCK3, ANG, RDX, HNRNPU, HDAC6, PKD1, CADM1, SUZ12, RPS7, PRKG1, PTPRF, RHOA, BMP2, E2F1, NPNT, CDK16, TFF1, TFEB, PCGF2, VHL, TGFB2, TAB2, ITCH, MEN1, APP, SPARC, APAF1, SIRPA, EIF2S1, PPARA, SPIN1, TFRC, NANOG, DOCK5, FOSL1, NCAN, ATF4, ETS1, PAX3, SMAD3, MAPK3, ID2, FGF7, TF, RHO, H2AX, PMEPA1, LLGL1, CKAP5, ICOSLG, BMPR2, PRKDC, E2F5, CTNNB1, LEFTY1, MCM2, FSCN1, BBC3, STMN1, WNT4, BAX, ATP5F1B, SKP2, TGFBR2, PRKACB, RUNX2, PTEN, MAP3K5, DRD1, HDAC8, FOXA1, EP300, NR2E1, RAD51, TFPI, PDHA1, MAP2K7, ROCK1, S100A9, ERCC2, BTG1, KLF2, ESR1, CREB1, LAMTOR5, KCNN4, SYT1, MMP24, PAX8, ARHGEF2, SPRY1, TICAM2, ERN1, BCL2, PKN2, DUSP2, ARPC3, RELA, IL12A, EHD2, NOX4, PDE4B, PTPN11, MYB, OSTF1, ENG, GAS1, TSG101, CERS2, SMC1A, MPL, SULT1A1, NOS3, RAB11FIP2, ADAM10, HMGA2, CA2, PSMG1, IL18, GATA3, FLOT1, MAPK8, FGB, EPHA2, CDH2, GDNF, HOXA7, SRSF11, VPS4B, VSNL1, NKD1, CD1C, ADCY9, MAPK14, GPD1L, FKBP1B, CXCR4, TNF, IRF4, CCL7, OXTR, IGF1, PKP4, HDAC4, ARNT, ADAR, TSPAN14, MMP9, ITGA5, TPM1, KRAS, GSK3B, ARIH2, MT-CO2, PSME3, TSHZ3, FZD5, AGTR1, TMED7, CLDN1, ACTR2, PIK3CD, DEDD, CLU, FAS, VDAC1, FGFR1, VLDLR, PRMT5, RBL1, TBC1D14, CCL5, CHEK1, MTDH, SLC6A3, NOD2, BMI1, SPDEF, CXCL8, NFKB1, FBN1, PDGFB, ACTG1, EEF2K, PAK1, RET, HDAC2, MASTL, FADD, TRAF6, NEFL, GCM1, KIF26B, POU4F2, CYBB, BTK, SDC1, POU5F1, PALS1, CSF1R, PPARG, NDRG2, LHCGR, NFIB, JARID2, ZBTB4, DLC1, HES1, GCFC2, PODXL, RORA, PAK2, SRC, SFRP4, APOC3, FOXF2, CDH1, WWP1, LDLR, COL4A2, SIRT6, RAB12, HDAC1, MAGI2, NR4A3, NOTCH2, IGF2BP3, BNIP3L, SLC6A4, ARL2, SOD3, CDK6, TIMP3, HOXB5, FOXO1, GREM1, COL1A2, CHUK, KLB, RUNX1, TP63, FMR1, ARF4, HMGB2, NCSTN, MAP2K1, MBD2, UBA7, DAPK3, LRP1, PIAS1, CEBPB, RND3, BUB1, NF1, DNM1L, HK2, PROS1, MMP14, AKT3, IL1B, SCARB1, CCNE1, TAF5L, MALT1, ERBB2, CBL, ABCC2, ITIH5, MYD88, PTPN14, RXRA, IGFBP2, RAPGEF2, ITGB1, NPC1, KDM6B, CHD9, REL, STAT5B, ANAPC16, ADAM9, N4BP1, JAG1, CTNND1, FBXW7, TCF4, PPIC, GRB2, PRKD1, ZNRF3, DOCK7, HIPK3, CDK2AP1, GJA1, MAP3K10, DUSP1, UHRF1, MYO10, HNRNPA1, CAPRIN1, FGFR3, SPRED1, KIF23, AXL, LGALS9, MMP16, FGFR2, DNMT3B, SMARCA4, TBXT, EIF3J, UBE2A, DDR1, MAP2K3, CTCF, AKT1, TLR2, PTK2, CDK8, MET, CSNK1A1, KIT, VEGFA, GNG13, RAB11FIP1, SPRED2, TBC1D2, ARID3A, PAX6, PRP4K, STAT1, SOX4, PIK3C2A, NCOA1, RARB, ID1, CBX4, SCO2, BCL2L11, KDM3A, CLTC, IL11, BMPR1A, NTRK3

Column: mmc5.xlsx-TotalGO-Unnamed_98
Caption: Multimedia component 5
Genes (523): DEDD, WEE1, CBL, STOML2, NR1H4, HAS2, EEF2K, NOD2, LIF, HRAS, HSF2, NR3C1, MARF1, PRKD1, IGFBP5, RAB5B, DGUOK, NFIB, CAPNS1, YES1, TGM2, CREB5, DNMT3A, WWC1, ERN1, TNF, MDM2, CCL5, ZNF561, EPAS1, BIRC5, UGT2B15, NEO1, CHEK1, SLC6A4, FGF2, HMGA2, UBE2N, FOXF2, EN2, ULK1, FZD5, DET1, EIF2S1, THBS1, DLL1, CCNE1, ABCB11, ARIH2, ACLY, CCN1, TAF10, REL, TACSTD2, FEN1, KLK6, HOXB7, PIK3CB, STX16, DAPK1, BCL10, RELA, MYLK, STK4, ROBO1, KDR, TFEB, TP73, NCAM1, MAP3K10, MYO1D, LRP6, RASAL2, PRKCB, SRC, SMAD7, TBXA2R, CXCL12, GATA6, EED, ABCA1, HOXA7, CDH1, FBN1, ZEB1, MEF2D, BID, PTK2, PTTG1, CIT, HMGB2, KDM6B, TACC1, PDGFB, TNFSF10, RAF1, CRKL, ATF4, UBE2C, BCL2, IGF1, BMP2, ARID2, PRKAB1, EZH2, AMFR, CACNB3, ADAM12, IL12RB2, HMGB1, YBX1, ERBB2, HDAC4, UHRF1, HOXC13, RHOB, TBC1D8B, YWHAZ, PPARG, SGPL1, APOE, CCNB1, FANCA, BAX, CDC42, CD44, S100A9, SPP1, PRDX3, VAC14, TCF12, PTEN, MEOX2, MYD88, TICAM1, ADCY6, GRB2, ZEB2, CXCR2, TGFA, NTRK2, FBXW7, PIK3R3, KIT, COL3A1, NR1I2, KIDINS220, MYC, ATG5, SNCA, SFPQ, CLDN1, NMI, HNRNPD, RASSF1, FOXA1, KLF2, ITGA9, DAB2, RERE, SPAG9, TGIF2, KREMEN2, CBLB, PAX8, ABL2, BCL2L11, YWHAG, PAK1, TRAF2, PIK3R1, WNT4, UBR5, IL6, IGF1R, FGG, FURIN, CYP19A1, INHBB, PDGFC, PIK3CD, WNK1, ITGA11, ELAVL1, MTOR, GPS1, MAGEA3, SLITRK1, SOD2, STAT5A, PDGFA, BMPR1B, TP53BP2, APOB, FOXC1, ATG4A, IFNAR1, MEF2C, DVL1, BMP6, HDAC6, SLC7A5, CD226, MECOM, ACTR2, SKI, SMAD4, VCAN, PCBP1, MGMT, NAIP, CYP7B1, VAMP2, CCNT2, NASP, MAP2K7, KCNH1, HPSE, FZD6, TRPS1, ITGA5, SDC4, FGA, MITF, EIF4G1, HOXD8, CD24, PROX1, IRAK1, MPL, KAT2B, TAB3, AXL, SCARB1, CCR6, HLA-G, TP63, CENPF, MAP3K8, TUSC2, CASP3, CARD10, TRAF7, PDCD4, JUND, RAB27A, BCL2L1, SFRP2, CPEB3, DYRK1A, CD40, MTA2, PIAS1, BMPR2, NODAL, DUSP1, IL10RA, IRS2, VHL, PDCD10, SOCS2, NFKBIB, PTP4A1, CXCL5, IFNB1, GADD45A, CD274, ABL1, CASP8, FZD7, RAB24, ADAM9, HSD17B1, JAK2, XRCC5, GMNN, PRKAA1, TNFAIP3, RORA, RAD23B, CAMK2D, KIF26B, SOCS6, IL10, PITX1, P4HB, MBD2, PA2G4, NPNT, HAL, SLC1A1, TNFSF11, MAP2K1, PTGS2, TGFBR2, SDCBP, RAD51, CYBB, GPD1, NR4A2, POU4F2, WNT1, NTF3, SPRY2, HIPK3, GSK3B, MSC, CYP2U1, TLR2, CUL2, ERBB4, PTPN1, DLL4, STAT5B, ZFP42, HOXB5, FGFR1, NOS3, PPARGC1A, ETV1, SAP30L, ROCK1, TNFRSF10B, SLC11A2, MAFB, CTNNB1, NCKAP1, LAMP1, BMP7, SEL1L, RBL2, CTNNBIP1, MAP3K5, ID1, SP1, TDG, PRKCD, KLF4, ATM, MASTL, MAPK7, ECM1, RET, VEGFC, MALT1, TOB2, PDGFRB, JUNB, YY1, CCNE2, GFRA3, RAD21, MRE11, SSX2IP, BTG3, SMN1, L1CAM, USP14, CKB, SETDB1, IL1B, MAP3K9, SRSF1, VPS4B, AURKB, EPHA2, GJA1, FOXO4, SCO2, EP300, PSAP, FOXQ1, POU5F1, SMAD3, HDAC8, LAMTOR5, ADAM10, INSIG1, TSPAN1, GAPDH, TGFBI, SNAP25, LOXL2, ITGB1, PBX1, CCNT1, RCOR1, CARD11, PDE7A, JAG1, LOXL4, EGR2, DKK2, PLAU, NRP2, TNKS2, AKT1, ESR1, TBXT, TLR4, NCOR1, TRAK1, RAB11FIP1, TRAF3, FCGR2B, PHLPP2, PDLIM5, BNIP3L, CTBP1, CDK19, TLR3, APP, AR, NEFL, CUL5, CTHRC1, IDH1, ERBB3, CEMIP, BNIP2, CAB39, KDM3A, SDC1, MSH6, BUB1, BCL6, RAB12, PATZ1, NR4A3, DOCK3, SYK, STAT3, MMP1, PRKCE, PLK1, RDX, APC, SH3PXD2A, E2F1, ATXN1, PBX3, GOLT1A, UPF2, SNAI2, MEN1, TERF1, SLC2A1, TIAM1, PRKCH, CLU, WNT7A, SLC26A3, PRKAR1A, TXNIP, CDKN1B, SOX2, CAV1, HMGA1, SERPINH1, NOX4, KRAS, KDM5B, IGFBP3, CDC7, LGALS9, PRKACB, IQGAP1, FOXM1, DHFR, GRIA2, FGFR3, GPC5, CDKN2A, MAPK3, SMAD2, CBX4, CCN5, TCF7, TWIST1, MYCN, GSTP1, CCND2, TRIM32, SPIN1, HOXB8, ELF5, LDHB, TCF3, MMP14, SMAD1, NEDD4L, SET, ICAM1, PIK3CG, SMO, SPI1, TNFRSF11A, S100A8, RAB13, PICALM, LLGL1, CACNB2, LIMK1, GCM1, CDK2, RXRA, SETD2, TAF9B, VEGFA, KLF13, CLOCK, PODXL, TRADD, ARID3A, ITGA6, RAB1A, CXCL10, CCNG1, TP53, RAP1B, CD82, PAM, FGFR2

Column: mmc5.xlsx-TotalGO-Unnamed_99
Caption: Multimedia component 5
Genes (500): WT1, FGFR1, XRCC2, PRKCH, CDC27, FZD5, RPTOR, APAF1, TLR2, BCL2, CCR1, TAF5L, TEX261, MICA, CASP3, HOXB3, RECK, TNIP2, NRP2, AHR, IGF1R, GDNF, PRKCD, FASLG, PLK1, KIDINS220, ACLY, SDCBP2, IRF7, TNFAIP3, TBXT, CXCL12, KLF4, ACTG1, TRAF6, PALS1, CHUK, SMAD4, DGUOK, RAB23, ROS1, BMPR1A, ANO1, AGTR1, RAB14, BMI1, NR3C2, IL12A, MECOM, KIT, DYRK2, TYMS, LGR4, TP63, CISH, PIM3, N4BP1, PRKCB, HSF2, LPL, FGF8, RCOR1, PDCD4, TERT, TRAF7, PIK3CA, SIAH1, FASTK, TNFSF10, SMARCA4, COL1A2, PTEN, NRAS, ELOVL1, DNAJC27, EDN1, SDC4, ENG, MAPK3, FANCA, EN2, PTPN2, SDCBP, STAT3, PRKCE, TAF9B, ECM1, POLD1, WNT1, SMAD7, CD40, BUB1, KRAS, FAS, TRIM71, ATP5F1B, ACSL1, PRKAA1, CHEK1, UBE2I, GDF5, RRAS, GATA6, TGFB2, TAF10, SLC26A3, CPEB4, RND3, SMURF1, CLU, PEBP1, HIPK1, GNA13, KLF15, BMP7, FOXP3, TBPL1, ACVR1C, IL13RA1, RDX, MSH2, SMAD2, GRB2, GCM1, CDK3, WNT4, SOX6, VLDLR, MMP3, SIRT2, VHL, CADM1, NTRK3, PIK3CG, COTL1, IKBKB, DKK1, MMP16, LGALS9, NR1H3, MEF2A, GLI1, HNRNPU, KAT2B, MITF, RAB27A, BIRC5, SLIT3, ACVR1, NR0B1, WASF3, ATG5, ABCC1, TFEB, HSPA4, ITCH, ESR2, TRIM8, ZFP36, IL13, COL5A3, TET1, FBXW7, ANG, USP14, CASP8AP2, TP73, HIPK3, MAP3K1, IL6, SOX2, SLC6A4, RICTOR, BMP2, IFNAR1, ARHGDIB, FGB, POR, CRTC1, ITGB3, EGF, SLC39A8, CDC7, IGFBP5, MSC, ADRB1, UGT2B17, BACE1, FGA, HMGB2, ATF4, RAP2A, MTHFR, KDR, SPRED2, SOCS1, BTG1, LRP1, MMP7, ARL15, KCNH1, ITGB1, FGFR3, TMEM64, PIK3CB, TRIM24, PAM, TCF21, AXL, PDCD10, MCM2, SOD1, CAMK2G, CDH2, SCARB1, LAMTOR5, BCL2L11, BBC3, GCSAM, TNK2, PRDX6, KIF23, ANXA1, JAK2, STMN1, STIM1, SDC1, CXCL10, MAP2K3, SMARCC1, RELA, FOXJ3, SNX6, PLAUR, PPARGC1A, TAP1, IL25, YWHAZ, MAPK14, ANK2, DLL4, CDH1, ULK1, UBE2C, SRSF1, POU5F1, RAB11FIP2, CCNE1, CCNT2, IRF4, EIF4A1, BCL2L1, ARID1A, SNAI1, HMGCR, HOXB8, TNFRSF12A, MYB, RAPGEF2, GPC3, CCND3, SPI1, EGFR, ERCC2, TSG101, THRB, ID2, GLI3, BACH1, MTOR, GPD1L, CCNF, LATS2, INPP5J, RBL2, CSF1R, CDKN2C, GRB10, CASP8, MTSS1, SRGAP2, LOXL4, KCNN4, STK40, ERBB4, VAV3, UBE2N, RNF43, TNFSF12, TBCA, RTN4, LOX, ICOSLG, DAPK3, NOTCH3, IGF1, TCF7, HRAS, FOXF2, RB1, AIP, ZEB2, FOXO3, DUSP1, CDK4, RPS6KA4, SNCG, NEO1, ASF1B, CYBB, TBK1, MALT1, RPS7, PA2G4, SRC, JUND, ATG7, ARFIP1, NODAL, CDK8, TNF, DIRAS3, SETD2, EEF2K, KCNH2, IRS2, SPRY1, NOS3, JUN, CARM1, SYT1, PDGFRB, COL5A1, PAX8, CTNNB1, KSR1, CD44, KLF2, MET, ZAP70, RAD50, VEGFC, HIF1A, HSPA8, FOSL1, BNIP3, EIF2S1, CYLD, CDK2AP1, AKT1, PTK2, SEL1L, IKBKE, CDKN2A, REL, WNK1, E2F1, DET1, MMP14, JUNB, HDAC6, RHOB, PEA15, EIF3A, KCMF1, FGF7, ERBB3, CREB1, TGFBR1, CAV1, CCNB1, ID1, STAT5A, GATM, CASR, PAK1, CD68, PDGFRA, PRDX3, IL11, ARF4, FCGR2B, BSG, SPRED1, HAL, XIAP, NOTCH1, SNAP25, SPRY2, ELF4, FZD6, USP13, EED, HIF1AN, CRIM1, MECP2, SRF, NDST1, HNRNPA1, HOXC13, YWHAG, POU4F2, ARL5A, RHO, TIMP3, DOCK7, GATA3, HOXB7, NEFL, MAP2K1, E2F6, AR, WNT3A, ATG4B, IL18, CDKN1A, HECW2, FGFR2, RARB, MEN1, MTA1, CPT1A, DNMT1, BTG2, SMAD3, MMP9, NANOG, CCL5, LTF, PTK2B, RAB10, METTL3, GPNMB, PLXNB1, TGFA, ERBB2, EP300, NAIP, SGPL1, MTPN, TP53, PRKDC, BGLAP, NASP, G6PC1, TACC3, CCL20, RHOA, AXIN2, GPD1, VEGFA, LIF, CROT, DTL, TOPORS, OXTR, FASN, EMP3, NR2E1, TWIST1, FOS, COPS5, HOXB5, GJA1, ESR1, RAF1, SMO, DVL1, BCL2L10, DRD1, NOTCH2, SHC1, MUC1, MEF2D, ABL1, PIK3CD, LAMP1, ANXA2, GNAI2, NPNT, JPH2, TICAM2, CARD11, NR4A3, ZNF513, GSK3B, S100A9, IDH1, BTK, STAT1, EPHA5, CDK1, STAT5B, LLGL1, CCND1, JAG1, SIRT6, RORA, CKAP5, BMP6

Column: mmc5.xlsx-TotalGO-Unnamed_100
Caption: Multimedia component 5
Genes (498): CKB, PRKCB, HSPA8, TMED7, PRKCZ, TGM2, RAD21, GATA6, VEGFA, ZNRF3, RHOA, BECN1, GREM1, TBC1D8B, RTN4, SOX2, DKK1, IGF2BP1, DNM1L, CCN2, NFKBIB, PAX8, LZTS1, CD40, CCNL1, NMI, ZNF561, PKNOX1, ERBB3, YES1, ERCC2, SNAI2, ILK, HOXB7, GSTP1, FGF7, PTCH1, MET, CXCL12, CRIM1, HMGB1, IRF1, GJA1, COL1A2, BRCA2, HTR2C, BIRC5, VLDLR, RRAS2, PATZ1, IDH1, TNFRSF11A, MPL, TRAF7, STK4, FCGR2B, ETS1, NOTCH2, CASP8AP2, LRP1, NODAL, PSMD9, PIEZO1, IL6, AR, TRAF6, HPGD, TICAM2, AHR, EGLN1, EPHA2, BMPR1A, MYLK, ATG7, RAB15, NOD2, AGTR1, HIPK3, MALT1, NKIRAS2, NOS3, PRP4K, FGFR3, KLB, FGA, CHD4, TRIM24, ABCG2, SERPINH1, TEX261, SOD3, SPRY2, FOXA1, SLC6A4, MAP2K3, UBA7, SREBF1, ATF3, ESR2, CLU, PRKAA1, TGFA, PDGFRB, S100B, SMAD5, TGFBR2, CYP7A1, BCL10, MECOM, BMP7, RAB27A, SOX4, CD8A, RNF2, HSPA4, TICAM1, ANXA2, ERBB2, ACTB, RFX6, PRKDC, CNR1, CBX4, PPARA, NTRK3, CHEK1, IFNB1, AXIN2, CCND1, EGR2, MTUS1, MUC1, BMPR2, RASSF1, MAGEA6, ZFPM2, PTPN11, HOXB3, BTG2, ROBO1, APOC3, NDST1, SMAD2, MAP2K1, ARID4B, BCL2, CLTC, MLH1, MECP2, TNFAIP3, DLL1, PROX1, SYT1, ITGA11, BCL2L1, KIF26B, SELE, TP73, CEMIP, SOCS6, IL10, SLC31A1, PCGF2, GADD45A, BCL2L2, BNIP3, PER1, PPARG, VMP1, BBC3, FOXE1, CTCF, CD24, PDLIM5, KIDINS220, TIAM1, FUT8, ITIH5, MAP3K7, NCOR1, IQGAP1, ARPC3, DERL1, CDK6, GMNN, SLIT3, ARHGEF2, NR4A3, SIRT2, KIT, TBCA, HNRNPU, RARB, AKT1, CXCR4, FGG, FOXP1, S1PR1, BMPR1B, JMY, CPEB4, MYO1D, IRF7, PGR, PRMT5, MSMO1, KDM2B, YY1, CHUK, ERN1, STAT3, SLC11A2, DYRK2, PTK2B, JAZF1, ARID3A, DHFR, RAPGEF2, HNRNPA1, RICTOR, POR, PA2G4, FGFR2, PLK1, SMC1A, BACE1, SMARCA4, PRKAR1A, RUNX1, PIAS1, CDKN1C, PPARGC1A, BTK, TCF12, MSH6, FOXO1, EED, PIK3CD, MYADM, NR1H3, HSPA1B, TRIM11, MYLIP, JAK1, RIN2, ABL1, DRD1, RBFOX2, CDC42, BUB1, PRKG1, CCR6, BMP6, PRKAB1, PIK3CA, RBL1, LEF1, MAGI2, MEOX2, USP13, ROS1, CDK1, HDAC6, MYD88, MYB, RPL11, ATG4A, FOXO4, TRAF3, ACSL1, ADCY9, ATG4C, TNFSF13B, BRMS1, PRDM1, TLR4, GCM1, PAK1, ITPR1, CD151, LAMTOR5, CXCL8, ROCK1, LIMK1, SMURF1, ITGA5, SRC, RAB13, TCL1A, BAG1, MYCN, MAP3K10, VAMP2, MYCBP, EPHA5, CDKN1A, YAP1, MBD2, MT1M, REL, SAP30L, LIN28A, HPSE, RPS7, TNF, MMP1, MAPK3, MEF2C, MMP3, FLOT1, TIMP2, KDM6B, MAP3K5, CCNE1, FLOT2, ALOX5, HDAC4, HMGCR, FGB, ASF1B, FOXM1, MYC, STAT1, RAB23, SKP2, ATM, SLC6A3, PKIA, FGF2, SMO, ATP5F1B, CRKL, GRB2, PPM1D, MAP3K1, ANAPC1, FKBP1B, VAC14, IFNG, VAV3, USP14, PRDX6, MAPK8, DNMT1, FZD5, PIK3R3, CDC14A, CBL, JUN, KRAS, CSNK1A1, DLC1, NRAS, MAP3K8, SNAI1, SCARB1, NBN, JAK2, SMARCC1, CIT, ELMO2, HOXA7, POU4F2, KIF23, EPAS1, MDM2, THBS1, ELF5, PBX1, SNCA, ACVR1, MCM8, BDNF, ATP4A, HMGA2, GNAI3, PRDX3, DUSP1, COL5A2, CXCR2, ERBIN, ICAM1, RAB24, KLF2, NR2E1, LCOR, EGF, HMGB2, HAL, RAC1, PDCD4, PIK3CB, GSK3B, LATS2, MTOR, STK11, RAF1, SYK, ITCH, ANK2, MSC, PTPN2, IMPDH2, TFPI, TSHZ3, SIRT6, ANK3, FGFR1, TP53, PTPN14, RASGRP1, QKI, RAB1B, SOD1, PTK2, GATA3, FOXF2, CCND2, FASTK, PMEPA1, CCNB1, FRZB, SPRED1, XRCC5, PRKCD, RAD52, PIM1, FADD, SOCS1, DVL1, SPARC, HNRNPK, E2F1, NARS1, ZAP70, SRCIN1, NR4A2, TSG101, CEBPB, SMAD7, UBE2A, CAMK2G, DICER1, SFRP4, BCL6, LRP6, PDE4B, IL12A, SDCBP2, YWHAG, LGALS9, ID2, IRAK1, HOXB5, CCNA1, MAFB, CAV1, RPTOR, ABL2, FOS, CXCL10, MEF2D, APOE, RBBP4, PTGS2, FANCA, ITGB1, CDK19, ARF4, STAT6, IL1B, HRAS, SMAD3, PLAU, EYA1, ACKR3, BSG, DNAJC27, CSF1, APP, CYBB, SETDB1, PKD1, PPP1CC, ERBB4, SLC1A2, POU5F1, RAB14, ARFIP1, TNFSF11, NOTCH3, ANGPTL4, RAD51, JUNB, WNT3A, ATR, GRIA2, ADAM9

Column: mmc5.xlsx-TotalGO-Unnamed_101
Caption: Multimedia component 5
Genes (499): LIF, NCOA1, PIK3CG, ECM1, KAT2B, RHOA, CASP8, FCGR2B, FZD6, SOX9, NR5A2, ADAM10, VCAN, ANLN, NR4A3, DUSP1, PTGER4, CASR, PHC2, LOX, BRPF3, CD276, ATG4D, FZD5, PTPRD, HDAC2, RAN, ANK2, PTK2, PTK2B, CBL, PDGFB, APOC3, TJP1, TIMP3, SFPQ, TNFSF13, RFX6, GDF5, BIRC5, TNIP2, DOCK1, NEDD4L, STK11, TCF12, HOXC13, IKBKB, PPP2R5E, PCBP2, ATG7, IL1B, TFRC, CDH1, APP, NCKAP1, CD226, TFAP2A, GPS1, GNAI3, RET, SLC6A3, DHFR, HES1, PBX2, SDC4, PGR, COL5A2, ERCC8, BDNF, ZFP36, PDGFRA, CDC42, SOX4, TCF3, HTR1B, RARB, FAF1, BAX, S100A8, MCM2, CBX4, SEL1L, TSPAN14, ERCC2, IDH1, HNRNPU, MAD2L1, IFT88, HIPK3, RASGRP1, TOPORS, JMY, ZEB1, CREB1, DVL1, FGF7, SOD1, MAGI2, FGG, POLE3, FGA, RAB24, CXCL12, HIF1A, KDM2A, PRKAA1, MUC1, TLR3, GPD1, DNMT3A, KCNH1, PRKDC, RORA, ATG12, RAPGEF2, SLC11A2, CDKN1A, ARF4, TSG101, ATP5F1B, MYC, WNT10A, ATM, FOXO4, IRAK1, STMN1, CUL5, TIMP2, PTPRO, KIT, LRP6, KDM6B, MITF, YAP1, CXCL5, SRF, ARHGEF2, HMGA1, MXD1, NFIA, GRB10, PTPN11, EIF4G1, SECISBP2, EIF4A2, SYT1, DLL4, NKD1, MTA2, RAB5A, PRKCB, WNT7A, JUND, RASSF1, PDGFA, SLC2A4, PRKAR1A, LAMP1, PSMG1, STK4, IFIT2, CPEB3, ULBP2, CDKN2A, NOTCH1, PRKACB, TICAM2, INHBB, RUNX2, ASF1B, FKBP1B, CTNNB1, MMP1, KCNH2, MAPK7, KPNA4, TP53, SMARCC1, CDC14A, RICTOR, YES1, TP73, GRSF1, EGF, ABCB9, EZH2, UBE2I, PEBP1, EPAS1, TSHZ3, GAPDH, GATA6, NR3C2, XRCC2, COPS8, CCDC88A, PMEPA1, PDGFRB, BMP1, ABCA1, MAGEA2, FOXP3, WNT4, PLAG1, ALK, POU4F2, SEC24D, SPRED1, EIF3J, CCNB1, GLI3, FBXW7, SMAD1, GNA13, CNR1, DEFB4A, IFNAR1, ACVR1C, IL10, TBK1, KDM2B, CXCR2, SLC31A1, FOXF2, PADI2, PDCD10, CDKN2C, CXCR4, ELF4, DOCK3, VHL, FADD, DET1, TNFRSF12A, JUN, RAX, SUFU, CDK2, SLC7A5, IL13, NODAL, RAB14, TNFAIP3, ARL5A, PPARGC1A, ITGB1, SMAD2, IQGAP1, MTDH, JAK3, TGFBR1, ACVR1, SET, TAF10, ICAM1, DMD, CCNT2, ATF4, IRF7, IFITM5, EFNA3, BTK, ANAPC1, TWIST1, AR, HRAS, AHR, DUSP10, TERF1, CREG1, YWHAG, ARID3A, BMP6, PRKD1, TAF9B, MTUS1, SMAD7, TRAF6, SAMHD1, BMP7, CD44, APOE, ARID1A, SYK, SHC1, IL25, POU5F1, ATXN1, BUB1, DDIT4, PSMD9, SMAD4, CD24, FGF2, SMAD3, SPRY2, DAPK1, SGPP2, PRKCE, STAT6, CERS2, CTBP1, BCL10, SIX2, TNFRSF10B, GCM1, CCN1, HUWE1, RBL2, TAF5L, NF1, NOTCH3, CDK1, HOXD8, COL3A1, CRKL, CCNE2, EP300, AXL, PRDM1, NKIRAS2, ZBTB4, DGUOK, NR3C1, BRAP, EDN1, HNRNPD, MAP4K4, ABCC2, GATA3, EGFR, ING5, IMPDH1, PRKCZ, PLAUR, GNAI2, HIF1AN, DKK2, NR1H4, SIRT2, TCF4, PDCD4, NOS3, FOS, INPP5J, RCOR1, BTG2, GSTP1, SOCS2, STAT3, TDG, FOXA1, CXCL10, PRPS1, PPM1A, JAG1, NR4A2, TGFB2, CTCF, ARHGEF19, STAT5A, POSTN, CLU, RB1, CD40, RELA, IKBKE, TLE4, TNFSF11, EIF2S1, PIK3R1, GRM7, TWF1, APAF1, SOX2, MSH6, JAK1, SKI, ZAP70, HOXA1, KIDINS220, GDNF, RAD51, NOD2, MAP3K1, METTL3, RPIA, MSMO1, CDKN1B, RUNX1, MFN2, TBC1D9, YOD1, NDST1, MEF2C, IFNB1, MECP2, DAXX, TNFSF10, MEN1, PDIA3, NASP, ESR2, NOTCH2, MAP2K1, GSK3B, TP63, MGMT, PBX3, N4BP1, NR1H3, BCL2L11, CYBB, VPS4B, PRKCD, PCNA, SYCP1, MAPK14, MFAP4, E2F1, PTGS2, MED13, MEF2A, TRIM8, RND3, RPS7, PROS1, APOB, HDAC1, EGLN1, IL12A, MYO10, COMMD1, KDM5B, SETDB1, NEO1, MBD2, CDK2AP1, GRB2, MAP2K3, HLA-G, SLCO1B1, SNCA, PLK1, CYP7B1, CHUK, BCL9, ID1, IRF4, LEF1, CAMK2G, ERBB4, NPNT, NKX3-1, PIM1, TLR2, RUNX3, FGFR2, PPM1D, DOCK4, SNX6, NMI, COL4A1, VEGFA, FURIN, MAPK8, APC, BCL2, ERBIN, BTG1, CDH5, PIK3CB, ESR1, ZEB2, NLK, MEF2D, IL10RA, PICALM, NRP2, EGLN3, IL6R, CAV1, HSPA4, EED, EEF2K, SLC6A4, HOXB7, SRC, PIAS1, SMURF1, ZNF561, MAP3K7, PKD1, ESRRA, TRIM11, FOXQ1, FOXO3, LHCGR, ABL1

Column: mmc5.xlsx-TotalGO-Unnamed_102
Caption: Multimedia component 5
Genes (486): CASP8, CASP3, DOCK1, NFIB, BMPR1B, CCR1, SH3PXD2A, IKBKB, MECOM, KCNH2, VHL, ESR2, TRAF3, ANGPTL4, ESR1, ARHGDIB, CEBPB, IL6, SEMA4D, NFATC3, SREBF1, PLAUR, VLDLR, PTK2B, TBPL1, AGPAT2, APP, RARB, RELA, EHD2, BNIP3, FUT4, PTK2, CSNK1A1, MEF2C, SYCP1, FADD, RAP1B, FGG, HECW2, SOCS3, HPGD, PPP2R1B, CCNA1, TCF7L1, FZD5, FHIT, BCL2L2, S100A9, SMO, KDR, HK2, KRAS, N4BP1, MAPK3, IL18, CRIM1, CRKL, LEFTY1, PROX1, DRD1, CBX4, CXCL2, NOTCH1, TET2, BCL2L1, AURKB, NODAL, SMAD7, BCL9, PLAG1, HOXA7, ATG5, RBFOX2, PIK3CB, CDK2, IL10RA, KIT, FKBP1B, SMC1A, PCDH9, TPM1, CHEK1, ROBO1, STAT5A, GATA6, HNRNPD, LTF, ARID3A, RAB11FIP2, FOXA1, RXRA, CDH1, PPARGC1A, FGF8, ITGA5, FOXF2, ALCAM, POU5F1, IFI27, PROP1, PRDM1, CBL, MAP3K5, COL4A1, VDAC1, PRDX3, RICTOR, NANOG, PDCD10, ANG, SPRED1, GJA1, AKT2, LDOC1, ERBB3, RAD23B, FGF7, ARID4B, TIA1, GMNN, IFNB1, S100A8, MSMO1, TGFBR2, NDST1, CPEB3, EGF, LRP6, DYRK1A, APC, INHBB, S100B, MALT1, SPRY2, HIPK3, TTK, HDAC6, SOCS2, KIDINS220, CD40, IRS2, STK4, CTNNB1, ANK3, HSPG2, ID1, BUB1, PTCH1, POU4F2, PDGFRB, KIF23, ILF2, IGF2BP1, TREM2, TOMM20, MECP2, SRC, CCNT1, BSG, IRF1, TAP1, SUZ12, TNFAIP3, MAP3K10, RERE, PLK1, BMPR2, NR1I2, RB1, SNAI1, CCDC88A, IL13, KLF4, MYO1D, CAV1, TBK1, DAPK1, JAK1, CROT, HMGB2, CXCR4, CDK4, HOXB8, MFN2, SOD1, ABL2, E2F3, GLI3, PRKG1, INSIG1, FUT8, UGT2B17, CHUK, SOD3, ILK, CUL5, TGFBR1, CCNT2, ATXN1, ING5, GRM7, CCNB1, KAT2B, XRCC5, CDH5, SPARC, VEGFA, CXCL8, RPTOR, MCM2, TRAF6, HADHB, YAP1, MAPK9, TNFSF10, DAXX, HSPA8, NKIRAS2, CD276, NCOA1, ANXA1, CD44, MYH2, TACC3, MAOA, SSRP1, SIX2, NOTCH3, PDGFA, PRKCH, MAP3K14, TP63, ZFPM2, DUSP1, PRKD1, KCNH1, ULK1, SLC11A2, PSAP, ALOX5, NR1H4, TGFB2, SNCA, CKB, TRIM32, PIM3, HMGB1, IFNGR1, MATR3, AR, TUSC2, WNT4, RAB24, MXD1, MYLK, MAP2K1, ENG, RUNX3, NTF3, RORA, PITX1, IGF1R, GSK3B, CDH2, EGFR, HDAC4, ARID1A, NF1, KLB, ZNRF3, MAPK8, PXDN, RDX, PRKAR1A, SLC1A1, DLL1, FAF1, PPM1A, MTOR, FLOT1, IGFBP2, FBXO8, CDK1, RAB1B, CYLD, SYK, CAMK2D, KRT5, RUNX2, TRAF4, POSTN, LRP1, LPL, AKT3, IL1B, EGR2, NEDD4L, RDH10, BCL6, JUNB, DDAH1, MBD2, CHRM1, NCOA3, HNRNPU, STC2, EPAS1, PIAS1, PAX6, TBXT, RHOA, KCNN4, JARID2, BACE1, NET1, KDM5B, ATF4, MEF2D, SLC7A5, TOB2, MAPK7, PTGS2, PSMD9, TP53, LDLR, BRCA1, MAGI2, TIMP3, VAV3, TLE4, GATA3, PTPN11, RAN, COPS5, RNF43, DMD, CASR, HIF1A, BASP1, RET, ITGA11, TLR4, FOXO1, NR3C2, AHR, RAPGEF2, AKT1, CENPF, PRKCD, CDC14A, IGF2BP3, POMC, BNIP3L, BIRC5, CDK6, PRKACB, HDAC9, CPEB4, BTG2, PALD1, PTPRO, SETDB1, TGFBI, CCR6, APOA5, CDK2AP1, MAP4K4, RORC, KIF1B, TCF21, DEFB1, PTP4A1, ARL6IP5, PIAS3, YY1, MGMT, PAM, EIF3J, RHOC, SKI, CXCL12, NUMB, CCL20, CD24, ABCC1, MLEC, RHOB, PTPRD, LEF1, PIK3C2A, MYL9, TIMP2, MEIS1, PDCD4, SMAD4, JAK3, TDG, ACVR1C, KDM6B, NOTCH2, FGFR2, NTRK2, IL10, CALCR, FGA, ACVR1B, CERS2, STK11, IGF2, TFRC, BCL2, NR4A2, GSTP1, TICAM2, FGFR3, HSPA1B, EED, RAB10, ITGB3, GLUL, MMP9, EIF4A2, CNR1, HRAS, STAT5B, NOS3, JAG1, WNT7A, GOLT1A, PATZ1, SFRP4, FZD7, MSLN, HMGCR, SOX6, EP300, PTEN, FOXO4, EFNA3, TNIP2, ROCK1, BCL11A, UBE2C, ARF4, PDGFRA, NEFL, NLK, SIVA1, KDM2B, ETS1, USP14, MEN1, CLU, BMP7, DVL1, IL17RB, RUNX1, RASSF2, RPS6KA4, IMPDH2, BAX, BRCA2, JAZF1, ITCH, MEF2A, PPM1D, HOXA10, ICOSLG, CLOCK, CCL5, CLCN3, SLC2A1, EIF4G1, PSIP1, SPAG9, NOD2, PTPN1, MSH3, CTHRC1, CA2, CDC42, DAB2, TNFSF11, TERF1, EYA1

Column: mmc5.xlsx-TotalGO-Unnamed_103
Caption: Multimedia component 5
Genes (498): PROX1, PDCD10, ID1, CCNA2, GREM1, PTCH1, ULK1, MLH1, CACNA1C, IL6R, TRAF3, ARID4B, APP, TRIM11, CUL2, NTRK3, SREBF1, MAF, HDAC2, MAP2K1, NR4A2, NBN, ELN, STAT3, PRKACB, PTTG1, KRAS, CSF1R, POU4F2, TNIP2, HSPG2, PRKDC, RET, CCNA1, KIF1B, SKI, SHC1, MMP1, SLC16A1, STK11, MAP3K7, SETD2, EED, S100B, BMI1, LRP1, TNFSF13B, SMAD5, RHOC, FLOT2, PSMG1, EIF2S1, HAS2, FZD6, RAB24, PTGS2, CDK2AP1, VEZT, PTK2B, PHLPP1, SFRP2, SIRT2, USP14, NRAS, DNM1L, SOX4, FOXC1, FZD3, BTG1, TCF12, CRKL, MAGEA3, DNAJC27, PRKCB, TIAM1, TRIM32, MBD2, MLEC, TGFB2, S100A8, HSPA1B, BMPR2, E2F2, CLU, ARHGAP19, KIT, CDK2, GOLT1B, XPA, PDGFB, COL5A1, SLITRK1, FBXO11, PIK3CD, DDIT4, PIM3, STAT6, MAP3K10, TLR2, PTPN9, STC2, ILK, CALCR, NR1H3, RGS2, DKK1, CREB1, GCFC2, EPAS1, TCF7, PCK1, SPRY3, SIRPA, AKT1, FGF7, FASN, PTPN2, NCKAP1, PTPRF, STAT5A, E2F6, PPP1R10, TP53, TLR4, BRCA1, AGTR1, DRD1, ARIH2, ANAPC1, APOE, FCGR2B, CCNT1, POSTN, PALS1, PLS1, NOD2, MMP9, RHOA, BMP6, FBXW7, ATG16L1, DDR1, CDK16, SNAI1, USP13, KIDINS220, BAP1, ANAPC16, RCOR1, HPSE, DAPK2, PSMD9, PRKAB1, VLDLR, RBL1, CCNF, POU5F1, TLR3, SPARC, FMOD, HOXC13, ANO1, CARM1, NLN, TGFBR1, SLC1A2, DLL4, ATF4, HNRNPU, KCNH2, PDGFRB, RAB1A, BMF, TLR7, BCL2L2, CDKN1A, RORC, GLUL, ESR1, HOXA7, PTPN1, CARD11, FURIN, APOA5, CTCF, CTNNB1, APC, SOX2, APAF1, GATA6, VMP1, CASP8, PPARA, ARID3A, MAGEA2, ARPC5, AKT3, MCAM, RASSF2, EGF, TNFRSF12A, CSF1, ITGA5, PIK3R1, PIK3CG, ANXA2, COL4A1, PBX1, SFPQ, FSCN1, MACC1, NFATC3, SOX7, SMAD2, NTRK2, LIMK1, MMP3, EN2, RAB23, HPGD, CCNB1, CYP8B1, CDC42, CBX4, GSK3B, NOX4, ADAM9, STAT5B, NAV3, ATP5F1B, RASGRP1, IFNB1, MAP4K4, IRS1, PODXL, TSHZ3, CIT, SMAD4, NODAL, DTL, ST7L, KAT2B, FZD5, SMURF1, FXN, EYA1, PTEN, CAMK2G, KLF13, MT1M, ACTG1, FMR1, TMEM64, MT-CO2, BIRC5, GPD1L, IFNG, RAB13, CENPF, S1PR1, CACNB3, ATR, RAF1, S100A9, PPARG, WNT4, AHR, REST, JAZF1, NCOA3, CHRM1, RELA, KLK6, PTK2, RORA, CDKN2A, CAMK2D, DOCK7, RERE, TNFSF11, TNFAIP3, CCNE1, MEIS1, IQGAP1, PCBP1, MAP2K3, COPS8, TERT, NABP1, RNF2, RAN, SOX9, RAB27A, NEDD4L, IL10, CLCN3, CPEB4, SOD1, ABCC2, MEOX2, ABL1, HMGB2, DNMT1, FASLG, ACLY, NR1H4, MDM2, H2AX, PSAP, BECN1, PMEPA1, NOTCH2, ADAMTS9, AMFR, ZFP36, G3BP2, RPTOR, CDK4, TNF, ERBB3, HUWE1, MEN1, RAP2A, RARB, EGFR, DVL1, BDNF, HMGB1, PRKCE, RAB11FIP2, DAPK3, KCNH1, TGIF1, MGMT, IL17A, RDH10, MYLIP, LEF1, TRAF6, FBXO8, ENG, FGF2, IL4, CHEK1, NOS3, MSH2, OLR1, ARF4, JAG1, PLK1, EIF3J, FOXP3, FBN1, GLI3, VAV3, IL6, HOXB5, ZEB1, CXCL12, SRC, NMI, CAV1, CD24, BMAL1, TCF4, PTPRO, PTPRD, SEC24D, LLGL1, MAD2L1, IGF1R, SYCP1, CEMIP, SNX6, FGF8, SRF, SELE, BCL2L1, ATF3, GLI1, TSPYL2, ATG5, NKX3-1, EGLN3, SPAG9, IL12A, ANXA1, SMAD3, SLC26A3, RDX, PRDX6, LAMTOR5, TCF3, MCL1, LNX2, FADD, KLF12, IGF1, TEX261, STK40, NF1, NR4A3, SRR, HIF1A, EFNA3, NTF3, MAPK3, PAK2, DHFR, BMPR1A, SLC2A1, MYCN, SPRED1, BCL2, KDR, PRKCZ, ITGB1, SMARCA4, GRB2, BMP7, ASF1B, ICAM1, PRKCH, NDST1, RPS7, FLOT1, FOXO4, BCL6, IGFBP5, SAP30L, CCNE2, WNT3A, ACTB, FBXO31, BTRC, NCOR2, RB1, JAK3, ABCG2, TBK1, BTG2, GDNF, FOXA1, YWHAZ, NAIP, MMP24, PRKCD, ITGB3, NOTCH1, EGLN1, CLDN1, SCO2, ARHGEF19, PRKAA1, NASP, JUNB, STAT1, AURKB, RHOB, NPAT, MAP3K8, MFN2, TRIM68, CD40, IGF2, FGFRL1, FGFR1, RAB1B, CCR6, SERPINB5, PDGFRA, BAX, RPL11, CASP3, HIPK3, SRSF1, KLF4, ACVR1, KDM2B, ACKR3, TTK, IL1B, TWIST1, SLC6A4, WNT1, MYB, CADM1, FGB, AXIN2, PLAUR, FOXO1, PEBP1, COTL1, ACSL1, SYK, IL18, CASR, ZIC3

Column: mmc5.xlsx-TotalGO-Unnamed_104
Caption: Multimedia component 5
Genes (503): NTRK2, SMAD2, SNAI3, LHCGR, TRIM68, MEOX2, NODAL, PLAUR, RB1, BECN1, ROBO1, APOE, MTOR, GJA1, ZFPM2, RORC, RXRA, TCF21, PTK2B, NR4A3, AKT1, PSME3, CAPNS1, ACVR1B, MAP2K1, BTG1, RAF1, ZNF652, CDC27, SEC24D, ARHGEF2, PODXL, ADAMTS9, ITGB1, TP53, ANXA1, FGF7, RAB12, PRKCD, ATG5, RDX, PRDX3, RBBP8, SATB1, TLR4, HDAC4, DEDD, STMN1, LRIG1, FBXW7, PPP2R2A, CIAPIN1, BCL2, PRKCZ, PSAP, EGR2, TLR2, SPRY2, TNFSF11, VAMP2, GAPDH, CAMK2D, NMI, CLTC, ACKR3, BIRC5, RAB27A, NR3C1, TP53INP1, SIVA1, RAB11FIP2, MDM4, STAT1, CASR, YAP1, PDGFB, CASP8, MAP3K12, CEBPB, NFIB, SPRED2, VLDLR, FOS, HRAS, PPARG, MATR3, GDNF, ACVR1C, SMARCC1, PGR, NOS3, FOXG1, POU4F2, SSRP1, CYLD, CDKN2A, CAB39, HMGCR, WNT1, RPS6KA4, ATG7, MASTL, PAX8, MMP24, SDCBP, FOSL1, LPL, CKAP5, LRP6, RICTOR, LGALS9, LZTS1, SPAG9, PLAU, COL3A1, JUN, CRKL, PDGFRA, ATP5F1B, TSHZ3, HOXA7, RAB24, SLC6A4, DNMT3A, NR1H4, IGF1, STK11, SREBF1, MAPK14, ARHGEF19, IL4, IL6, BAX, USP14, CD40, UBE2N, HDAC9, E2F1, BMP2, ID1, SIX2, SOCS1, SET, SH3GL2, SOX4, PA2G4, PDE4B, MCM2, CAMK2G, CAV1, PIK3CA, CD8A, TRIM32, HNRNPU, BMAL1, PROX1, PPARGC1A, CTNNBIP1, CCNA1, IRAK1, NR1H3, MECP2, IDH1, EED, NCAN, IL11, CBL, RORA, CCN2, CLDN1, PCDH9, KIDINS220, FUT8, EPHA2, NOD2, ARPC3, NR2E1, NBN, BRMS1, LRP1, SOCS6, RRAS2, SLC6A3, MAF, COL1A2, FGFR2, MEF2C, GATA3, WNT10A, CTHRC1, NOTCH3, MAP3K5, PIK3CG, BCL2L2, MDM2, S100B, TCF12, ATXN1, FADD, SHC1, OSBPL6, KDR, PAM, TNFSF12, P4HB, SRC, MECOM, MAP2K3, ARL6IP5, THSD7A, HIF1A, TNFRSF12A, MYCN, CCNT2, SEL1L, ROCK1, EIF3A, PAK2, EGF, DPYSL2, RAB14, PRP4K, GNAI2, FOXA1, KLB, PRKD1, ABL1, PATZ1, BCL6, TNFAIP3, STAT6, GRM4, PTPRF, TOMM20, CYP11B2, SFRP2, GATA6, HELLS, CA2, ANXA2, HMGB1, PAK1, CDH1, FGB, BMP7, CENPF, MAP2K7, CDKN1A, WNK1, NEDD4L, LDLR, TPM1, SOCS4, TJP1, FOXO4, TBPL1, TWIST1, CCR6, CXCL5, DDIT4, GRB10, TP53BP2, CADM1, FGG, PTCH1, SFPQ, KDM2B, S100A9, PDGFA, ITPR1, PADI2, HES1, CD44, DLL1, TFF1, KIF1B, BCL11A, POU2F1, FZD3, CDC14A, AGTR1, GPD1, ICAM1, CTBP1, CSF1, CHEK1, KAT2B, PIM3, FSCN1, FGFR3, UHRF1, CCNT1, ZNF561, WNT7A, DNM1L, KCNH2, PIK3CD, RELA, KLF13, ACTR2, TNF, IRF4, ILF3, HPGD, AR, SCO2, HIF1AN, IFNB1, FASTK, ATP4A, ZEB2, FMR1, HNF4A, ATG12, IRS1, CCND3, STK4, PALD1, RAP1B, BNIP2, RAB13, MALT1, ABCA1, ITGB3, RARB, HSPG2, BTK, SRF, LDOC1, LDHA, IQGAP1, RPIA, CXCL10, IRS2, HMGB2, CCL7, KRAS, TREM2, SCARB1, CCNE1, PLXNB1, HOXB7, CDK6, CTNNB1, GLI1, PRKCE, TIAM1, CDC25A, FZD5, MAPK7, VEGFA, SDC1, FCGR2B, FZD6, TP73, FASN, CDK2, EN2, PDGFRB, CBLB, PRKAB1, FKBP1B, YY1, LEFTY1, NOTCH2, ARL2, TICAM2, JAK1, ETS1, PPM1A, NCKAP1, PITX1, JAZF1, PRKCB, CXCR4, ZEB1, RAC1, PIM1, HOXA10, CREB1, BUB1, ARHGAP26, INPP5D, FUT4, BRCA1, VMP1, BMPR2, HNRNPA1, TAF5L, ARF4, TTK, THRB, EYA1, VHL, CDK4, GPD1L, LEF1, PIAS1, LASP1, OSTF1, RUNX1, RET, MMP9, MAPK3, MBD2, ADRB1, YES1, JUNB, CDKN2C, HUWE1, HNRNPK, BASP1, KLF4, BMP6, PRMT5, CTCF, AXL, LAMTOR5, CD226, TFRC, TFPI, IRF1, PIK3CB, HAS2, TRIM11, ARID2, SOD3, JAG1, EP300, CSF1R, PTGER4, RGS2, PKD1, PIK3R1, GPC3, CLCN3, PRKAA1, HERC4, PPARA, MORC3, PTPN2, TP63, UBA7, MAPK9, MTSS1, RASA1, JAK3, EHD2, SLITRK1, PPP2R1B, EPAS1, TAF9B, SLC16A1, ADAR, INHBB, ROS1, TNIP2, TGFBR2, HIPK3, IL33R, TGFBR1, RHOB, FOXC1, AURKB, CDK1, TAB2, APP, NF1, AHR, HSPA1B, GCM1, VPS4B, CCNB1, SNCG, NEDD9, OTUD7B, CASP8AP2, FGFR1, SNCA, NR4A2, COXFA4, HIF3A, POMC, ERBB2, TRAF6, CYBB, AXIN2, RAB1B, FOXO1, CARD10, TRIM24, BCL2L1, UBQLN1, HSPA8, PDCD10, TBK1, TERF1, MXD1, SMAD7, GSK3B, ATR, SRCIN1, SAMHD1
